Paper: PMC8127549
Source: Rummagene, which extracts columns of genes from supplementary tables. Genes are given as human symbols even where the study used another organism, and not in the table's order.

Column: IID3-9-467-s005.docx-0-Genes
Caption: confirmed that all of these IRGs were associated with prognosis (p < .05) (Table **S4**)  Supporting information  Click here for additional data file
Genes (91): AREG, BMP5, BPIFB4, CAMP, CCL13, CCL18, CCL20, CCL21, CCL23, CCL26, CCL27, CCL7, CCR3, CCR4, CCR8, CD1A, CD3D, CD70, CELA1, CER1, CHP2, CSF3, CXCL10, CXCL6, DES, EDN2, ELANE, EREG, ESM1, FAM3D, FCGR2B, FPR2, GAL, GALR3, GDF15, GDF7, GDNF, GLP1R, GLP2R, HNF4A, HTR1A, HTR3B, IAPP, ICOS, IDO1, IFNA21, IL13RA2, IL17B, IL1R2, IL24, IL2RA, IL31RA, IL36B, IL36G, KLRC2, KLRC4, LBP, LCN15, LEP, LPA, LTF, MCHR2, MMP12, MMP9, NPPB, OPRM1, PF4V1, PI3, PLA2G2A, PMCH, PPP3R2, PRLHR, PROK2, RETN, RXFP3, S100A12, SAA1, SAA2, SCT, SPINK5, SSTR1, SSTR5, STC1, TAFA3, TNFRSF9, TNFSF11, TNFSF14, UCN2, ULBP3, XCL1, XCL2

Column: IID3-9-467-s007.docx-0-Gene_symbol
Caption: sequences of forward and reverse primers for the seven IRGs were listed in Table **S3**  Supporting information  Click here for additional data file
Genes (7): CCL13, CCL21, CCL27, CXCL10, HTRA1, SAA1, SSTR5

Column: IID3-9-467.nxml--Genes; IID3-9-467-s008.docx-0-Genes
Caption: of the seven IRGs and the clinicopathological features of gliomas using the TCGA (Table **1**)  Relationships between the expression of seven IRGs and the clinicopathological factors of glioma in the TCGA datasettSSTR5CXCL10CCL13SAA1CCL21CCL27HTR1A
Genes (7): CCL13, CCL21, CCL27, CXCL10, HTR1A, SAA1, SSTR5
